Gene lists read by software from the paper's tables and supplementary files (Rummagene). Names were converted to human gene symbols, whatever the organism studied; row order is not kept.

Genes (7): PCBP1, DHX36, TPM3, HNRNPK, HNRNPU, PCBP2, TPM2
Column: gkaf294_supplemental_file.pdf-4-Name

Paper: PMC11992673
